Paper: PMC7414584
Source: Rummagene, which extracts columns of genes from supplementary tables. Genes are given as human symbols even where the study used another organism, and not in the table's order.

Column: 40478_2020_999_MOESM1_ESM.docx-1-Group; 40478_2020_999_MOESM1_ESM.docx-2-Case
Caption: (HE) staining and immunohistochemistry of Neuronal Nuclear epitope (NeuN), Microtubule Associated Protein 2 (MAP2), S**1**  Additional file 1: Table S1-3. Showed primary antibodies used in immunohistochemistry and immunofluorescence in the experiment; surgery finding, inflammatory features and NMDAR subunits expression in teratomas from patients without anti-NMDARE
Genes (19): CKLF, C3, C2, POLR3H, PLAC8, C9, SUPT20H, C12orf57, C4A, C6, MIEN1, CD82, C7, BBS9, NUCLEOLIN, TBL1XR1, POLR3F, C5, POLR3G
